Paper: PMC10356759
Gene lists read by software from the paper's tables and supplementary files (Rummagene). Names were converted to human gene symbols, whatever the organism studied; row order is not kept.

Column: 41598_2023_Article_38914.pdf-1-Characteristics; 41598_2023_Article_38914.pdf-3-The_name_of_the_primer
Genes (8): TMC1, TMC2, TMC3, TMC4, TMC5, TMC6, TMC7, TMC8
